Paper: PMC5945826 (part 2 of 3)
Source: Rummagene, which extracts columns of genes from supplementary tables. Genes are given as human symbols even where the study used another organism, and not in the table's order.

Column: 41419_2018_616_MOESM1_ESM.xlsx-predicted_by_2_databases-244_common_elements_in_TargetScan_and_miRDB
Caption: miRWalk were employed to identify potential miR-3662 target genes (Fig. 5a and Supplementary Table **1**)  Supplementary Table 1
Genes (242): ACADM, ACTA1, ADAM20, ADD3, AK5, AK9, AMIGO2, ANKRD22, ANKRD33B, ANXA4, AREL1, ARHGAP15, ARLN, ATF5, ATP10A, B3GALNT2, BAG5, BCCIP, BCL11B, BCL2L15, BCO1, BDH2, BIVM, BLCAP, C17orf67, C18orf21, C1orf115, C2orf15, C6orf141, CA10, CABS1, CALR, CAMTA1, CAPRIN1, CCDC174, CCN2, CCNB3, CFH, CFHR1, CHL1, CLVS1, CNST, CPOX, CREM, CTNNA2, CTNNBIP1, CWC22, DAG1, DCBLD2, DHX35, DHX57, DNAJC9, DYNC1I2, EEF1E1, EGLN3, ENSA, EPB41L4B, EPC2, ERAP1, ERLIN1, ETS2, EXD2, FAM131B, FAM133B, FAM20B, FBXL2, FBXW4, FBXW7, FGFBP3, FGG, FILIP1L, FLNB, FSAF1, FUBP1, FXN, GAR1, GCA, GEMIN8, GOLGA8H, GOLGA8J, GOLGA8K, GOLGA8N, GOLGA8R, GOLM1, GPHRB, GPR183, GRIA4, HACE1, HAUS2, HEYL, HMBOX1, HS6ST3, IDS, KANSL1L, KCNH8, KCNJ15, KCNK10, KHDRBS3, KIAA0825, KIF3A, KITLG, KLF11, KLHL9, KRT40, KRTAP9-3, KY, LACC1, LETM2, LMO3, LTBP2, MAGEA8, MCOLN1, MCPH1, MEOX2, MGST3, MIDN, MME, MOG, MPDZ, MRPL11, MRPL30, MS4A2, NLN, NOCT, NR2C2, NT5DC3, OMA1, OSBPL1A, OXA1L, PABPC4, PAIP1, PAK4, PCDHB16, PCGF6, PDE8A, PDLIM4, PGAM1, PGAM4, PGGT1B, PGM3, PKD2, PLEKHA5, PLEKHM3, PLS1, POU3F4, PPA2, PPFIBP1, PPP1R17, PPP2R1B, PRAMEF13, PRKAB2, PRKACB, PRKG2, PRPF18, PTPN22, PTS, RAB2B, RAD21, RALGPS2, RANBP1, RBM20, RBM25, RBM41, RETREG2, RHOA, RPA4, RSAD2, RSKR, SACK1B, SCFD1, SCN2A, SCN9A, SDHC, SERAC1, SERINC5, SGCE, SGCG, SGO1, SHPK, SLC26A9, SLC35E2B, SLC35G1, SLIT3, SMCHD1, SMIM17, SMPX, SNX19, SP4, SSPN, STAU1, STXBP1, SULT1C2, SUPT3H, SYNM, TANK, TBCB, TBK1, TCHH, TCP1, TIMP3, TLL1, TLNRD1, TMED2, TMEM200A, TMEM200B, TMEM45A, TMEM67, TMEM69, TMEM87A, TNFRSF9, TRA2B, TRAK1, TRAPPC13, TRIM25, TRIM45, TRMT10C, TRPC3, TTK, UBASH3A, UBE2J2, UGT1A4, UGT1A7, UGT1A8, UTP15, VCPIP1, VEZT, VPS26B, VSX1, WDR20, YTHDF1, ZBTB41, ZBTB5, ZC4H2, ZCCHC4, ZCCHC8, ZNF3, ZNF608, ZNF626, ZNF689, ZNF737, ZNF862, ZYG11B

Column: 41419_2018_616_MOESM1_ESM.xlsx-predicted_by_2_databases-7_common_elements_in_miRDB_and_miRWalk
Caption: miRWalk were employed to identify potential miR-3662 target genes (Fig. 5a and Supplementary Table **1**)  Supplementary Table 1
Genes (6): CORIN, LOC102724023, MAP3K20, OPRM1, SPON1, ZNF365

Column: 41419_2018_616_MOESM1_ESM.xlsx-predicted_by_2_databases-19_common_elements_in_DIANA_and_miRDB
Caption: miRWalk were employed to identify potential miR-3662 target genes (Fig. 5a and Supplementary Table **1**)  Supplementary Table 1
Genes (18): CAPS2, COG5, COPG2, COX11, CXADR, FAM120C, FCAR, FGA, JADE3, KDM7A, MSL3, NLGN4Y, PPM1B, TMEM68, TMPO, TRPM1, VWA8, ZNF273

Column: 41419_2018_616_MOESM1_ESM.xlsx-predicted_by_2_databases-42_common_elements_in_DIANA_and_miRWalk
Caption: miRWalk were employed to identify potential miR-3662 target genes (Fig. 5a and Supplementary Table **1**)  Supplementary Table 1
Genes (42): ADCY1, ALG8, ARID4B, ASCC3, ATF7, CDKN2B, CEP55, CLK4, COQ4, CTSC, CUX1, CWH43, DHFR2, DKK2, DNAH14, DNAH8, EYS, FBN1, HIPK2, INTS14, JADE1, KRAS, MRGPRX3, MYO5C, NLGN1, NRG4, RAD50, RPS6KA3, RSBN1, SETBP1, SIN3A, SLC44A3, ST8SIA1, STC2, TMEM260, UBL3, USP42, VPS8, YAF2, ZNF208, ZNF765, ZNG1E

Column: 41419_2018_616_MOESM1_ESM.xlsx-predicted_by_2_databases-533_common_elements_in_TargetScan_and_miRWalk
Caption: miRWalk were employed to identify potential miR-3662 target genes (Fig. 5a and Supplementary Table **1**)  Supplementary Table 1
Genes (533): ACER2, ACSBG1, ADAMTS2, ADAR, ADARB2, ADIPOQ, ADO, ADRB1, AGAP1, AGPAT4, AHCYL2, AJAP1, AKAP8, AKR1D1, AKR7A2, ALDH18A1, ALG10B, AMZ2, ANTXR1, AOPEP, AP5B1, APC, APOL3, ARF6, ARHGAP18, ARHGAP21, ARHGAP31, ARHGAP32, ARHGEF3, ASB4, ATP1B3, ATP2B2, ATP5MC3, ATPSCKMT, ATR, B3GALNT1, BCAR3, BCL2L11, BCORL1, BDP1, BIRC3, BLOC1S6, BPTF, BSN, BTBD9, C15orf40, C18orf32, C1QTNF7, C6orf89, CA5B, CAAP1, CACNG8, CALHM1, CALML4, CAPN3, CASC3, CATSPERE, CCDC25, CCDC68, CCDC93, CCNB1IP1, CD209, CD22, CD36, CD58, CD83, CD84, CDH2, CDS2, CELF4, CELSR2, CENPF, CEP104, CEP76, CERKL, CHERP, CKAP2, CKAP2L, CKAP4, CLCC1, CLCN7, CLDN1, CLEC16A, CLSPN, CNGA1, CNOT4, CNP, CNTNAP3, CNTNAP5, COA1, COG1, COG3, COLGALT2, CPLANE1, CPPED1, CPSF2, CREB3L2, CRX, CSGALNACT2, CST3, CTSS, CX3CR1, CYP1B1, CYP24A1, CYP2C8, CYP51A1, CYP8B1, DCUN1D5, DELE1, DERL2, DERL3, DGCR8, DGKE, DHX40, DIDO1, DIO2, DIP2A, DIP2C, DMRT1, DNAH3, DNAH5, DNAJC15, DNAJC18, DNAJC24, DNASE1L1, DOCK11, DPP4, DRC8, DSN1, DUSP6, EFHC1, EFR3B, EIF2S1, ERMN, ESR1, ESRP2, ESRRG, EVC, F2, F8A1, FAM149B1, FAM169A, FAM227A, FAM47E, FAN1, FBXO3, FBXO40, FGL2, FHL2, FMO2, FMO3, FNBP1, FNDC5, FOXD4L3, FOXD4L6, FOXJ3, FREM2, GAD1, GALNT2, GALNT6, GARIN1A, GID4, GLCE, GLE1, GLIPR1, GNE, GNL3L, GOLGA6C, GPR12, GPR160, GPR37, GREM1, H6PD, HCN1, HDAC4, HDLBP, HECTD1, HHAT, HIP1, HLA-DPB1, HMGCS1, HOXB6, IFIT2, IFNAR1, IL12RB2, IL13, IL6R, INO80, INPP5B, INSIG2, INTS10, INTS13, IRGQ, ITCH, ITGB7, ITGBL1, KAT7, KATNBL1, KCNB1, KCNK6, KDM5A, KIAA0930, KIAA1217, KIF23, KIF6, KIRREL1, KLF8, KLHL11, KLHL14, KLHL31, KRI1, KRIT1, KRT74, KSR1, L2HGDH, LAMP3, LASP1, LILRA1, LIPC, LIPT2, LMBRD1, LMO7, LNPK, LPAR4, LPAR6, LRP6, LRRFIP2, LSM12, LSM14B, MAML3, MAP2K6, MAP3K9, MAPK10, MASP1, MATN1, MCF2L, MCM8, MDM2, ME2, MECP2, MED23, MEGF11, METTL15, MIGA1, MINDY3, MKI67, MKRN1, MMACHC, MORC4, MRE11, MRFAP1L1, MRGPRX2, MRPL44, MTFMT, MTMR4, MTO1, MTOR, MTPAP, MTSS2, MX1, MXRA5, MYH9, MYO10, MYT1, NAA50, NAIP, NCAPG2, NCBP3, NCOA1, NEK10, NEMP1, NEU3, NEUROD1, NFATC2, NFIX, NIN, NKD1, NOP9, NOS1, NPAP1, NPAT, NPC1, NR3C2, NR5A2, NRAS, NRBF2, NRG3, NRL, NSF, NSL1, NUAK1, NUDT15, NXPE1, NXPH3, ODF2L, OGFOD3, OLA1, OPALIN, OTOGL, P4HA3, PAFAH2, PARS2, PARVG, PAX1, PCDHB4, PCDHB6, PCSK5, PDE3B, PDZD8, PGK1, PGM1, PHACTR4, PHAX, PHF14, PHKA2, PI15, PIGX, PIK3R3, PITPNA, PKHD1L1, PKP4, PLAT, PLAU, PLCG2, PLEKHA8, PLN, PLXNA2, PLXNA4, PMFBP1, POLL, POLR2M, POLR3E, POLR3H, PON2, POU2F2, PPIL2, PPIL6, PPP2R2C, PRICKLE1, PRSS16, PRXL2B, PSD4, PSMB2, PTPN21, PTPRM, PTPRT, QPCTL, RAB2A, RAD54L2, RAP2A, RARS2, RASA1, RBM14, REEP5, RFC3, RGS9BP, RHCG, RHOH, RNF125, RNF149, RNF19B, RNF20, RPL17-C18orf32, RRAS2, RREB1, RRP15, RSU1, RUBCN, RUFY3, RXFP1, SACS, SAMD4A, SAP30L, SATB1, SBF2, SC5D, SDHAF4, SEMA3D, SERPINB9, SFXN2, SGSM2, SH2D5, SH3PXD2B, SHC3, SHOX2, SHROOM3, SIK1, SKI, SLC10A2, SLC12A2, SLC16A14, SLC22A10, SLC26A4, SLC31A1, SLC35G2, SLC36A1, SLC36A4, SLC39A14, SLC5A6, SLC9A7, SLIT2, SMAD9, SMIM12, SNCAIP, SNED1, SNRNP48, SNRPD3, SNX30, SNX33, SOCS2, SORCS1, SORL1, SOS2, SP100, SPAG1, SPATS2, SPECC1, SPEN, SPRING1, SPTA1, SS18L1, ST14, STAMBPL1, STARD10, STARD7, STK3, STK35, STT3A, STX11, STX3, SULF1, SYNC, SYNJ1, SYT2, TAF5L, TBX15, TCAF2, TDRD5, TFCP2L1, THSD4, TIAM1, TIGD7, TLCD3A, TMEM14B, TMEM25, TMEM35A, TMEM38B, TMEM43, TMPRSS13, TNC, TNFRSF11A, TNS4, TOP2A, TPK1, TPM3, TPT1, TRANK1, TRIM32, TRIM37, TRIM41, TRIM44, TRIM67, TRIM71, TRPM7, TRRAP, TTF2, TTLL11, TUBGCP3, TUT4, TVP23C, TXN2, UBE2D4, UBR4, UNC45B, URB2, URGCP, URM1, USP13, USP18, USP32, USP49, VAMP2, VANGL1, VCAM1, VEGFA, VGLL4, VMAC, VPS33A, WDFY2, WDHD1, WDR41, WIPF3, WNK1, WNT3, WWP1, XIRP2, XPNPEP3, ZBTB42, ZC3H14, ZDHHC3, ZFP3, ZFR, ZFYVE9, ZHX3, ZNF10, ZNF195, ZNF248, ZNF268, ZNF286A, ZNF337, ZNF33B, ZNF423, ZNF445, ZNF460, ZNF501, ZNF519, ZNF549, ZNF554, ZNF559, ZNF585B, ZNF597, ZNF609, ZNF621, ZNF670, ZNF696, ZNF699, ZNF701, ZNF740, ZNF778, ZNF805, ZNF852, ZSCAN16, ZYG11A

Column: 41419_2018_616_MOESM1_ESM.xlsx-predicted_by_miRDB-Predicted_by_miRDB_n_1666
Caption: miRWalk were employed to identify potential miR-3662 target genes (Fig. 5a and Supplementary Table **1**)  Supplementary Table 1
Genes (1645): A1CF, ABCA1, ABCA10, ABCA12, ABCB5, ABCC5, ABCC9, ABCD2, ABCG1, ABHD13, ABI3BP, ACADM, ACADSB, ACAT1, ACSL3, ACSL4, ACSS1, ACTA1, ACTR2, ACTR3B, ACVR1C, ADAM20, ADAM22, ADAMDEC1, ADAMTS18, ADCY7, ADD3, ADGRG2, ADK, ADNP, AFF2, AFF4, AGBL2, AGFG1, AGL, AGO4, AGPAT5, AHCYL1, AK4, AK5, AK9, AKAP11, AKAP13, AKAP6, AMD1, AMIGO2, AMOT, AMPD3, ANGPTL1, ANK3, ANKLE2, ANKRD10, ANKRD12, ANKRD13C, ANKRD17, ANKRD22, ANKRD28, ANKRD33B, ANKRD49, ANO6, ANXA4, AP1AR, APLN, APOLD1, APPBP2, APPL1, AQP4, AREL1, ARFGEF3, ARHGAP12, ARHGAP15, ARHGAP20, ARHGAP42, ARHGAP5, ARHGEF12, ARHGEF26, ARID1B, ARID2, ARID4A, ARK2N, ARL15, ARL5B, ARL8A, ARLN, ARMCX3, ARPP21, ART3, ASB5, ASB7, ASB8, ASH1L, ASPH, ASPM, ASTN2, ASXL1, ATAD2B, ATE1, ATF1, ATF5, ATF6, ATF7IP, ATG10, ATG12, ATP10A, ATP11C, ATP1B1, ATP2B4, ATP6V1A, ATP8A1, ATP8B1, ATP8B2, ATRNL1, ATRX, B3GALNT2, B3GALT2, B4GALT5, B4GALT6, BAALC, BAAT, BACH2, BAG5, BANK1, BAZ2A, BAZ2B, BBX, BCAT1, BCCIP, BCL10, BCL11B, BCL2L15, BCL2L2, BCL6, BCO1, BDH2, BEND4, BICD1, BIVM, BLCAP, BMPER, BMX, BPNT2, BRD3, BRWD3, BTBD3, BTF3L4, BZW1, C11orf58, C11orf87, C17orf67, C18orf21, C18orf54, C1D, C1orf115, C1orf21, C1orf52, C21orf91, C2CD4A, C2orf15, C3orf52, C5orf24, C6orf141, C6orf62, C8orf34, C9orf72, CA10, CAB39, CAB39L, CABLES1, CABS1, CACUL1, CADM2, CALCRL, CALR, CAMTA1, CAP2, CAPN6, CAPRIN1, CAPRIN2, CAPS2, CAPZA2, CARD8, CAV2, CBFA2T2, CBFB, CBL, CBLL1, CC2D1B, CCDC122, CCDC126, CCDC170, CCDC174, CCDC62, CCDC88A, CCL16, CCN2, CCNB3, CCNC, CCNY, CCSER2, CD109, CD164, CD1E, CD44, CD93, CDC14B, CDC40, CDC42BPA, CDC42EP3, CDC42SE2, CDC50A, CDC6, CDH11, CDK13, CDK17, CDK19, CDKL2, CELF1, CELF2, CELF3, CENPK, CEP120, CEP170, CEP350, CEP41, CEP43, CEP68, CEP97, CERS6, CERT1, CFH, CFHR1, CFHR2, CFLAR, CGGBP1, CHAMP1, CHD6, CHIC1, CHL1, CHMP1B, CHMP3, CHST15, CILK1, CITED2, CLDN10, CLDN8, CLDND1, CLIC5, CLOCK, CLSTN1, CLVS1, CMIP, CMKLR2, CNOT1, CNOT2, CNOT3, CNOT6, CNOT6L, CNST, CNTD1, CNTN1, CNTN3, CNTN4, COBLL1, COG5, COL19A1, COLEC12, COLGALT1, COPG2, CORIN, COX11, CPE, CPEB3, CPEB4, CPNE3, CPOX, CPSF4, CPSF6, CR2, CREB1, CREB5, CREBRF, CREBZF, CREM, CRIM1, CRIPT, CRISPLD1, CRK, CRLF3, CRTC3, CSNK1G3, CSTF2, CTAGE1, CTDSPL2, CTHRC1, CTNNA2, CTNNBIP1, CTTNBP2NL, CUL1, CUL2, CWC22, CWF19L2, CXADR, CXXC4, CYBB, CYBRD1, CYLD, CYRIB, CYTIP, DAAM1, DAB2, DAG1, DBT, DCAF10, DCAF12, DCAF5, DCBLD2, DCC, DCDC2, DCK, DCP1A, DCUN1D2, DCUN1D3, DDHD1, DDX19A, DDX20, DDX6, DENND1B, DEPTOR, DERL1, DESI2, DHTKD1, DHX35, DHX57, DICER1, DIPK2A, DISC1, DIXDC1, DLG5, DMAC2L, DNAJA2, DNAJB14, DNAJC1, DNAJC3, DNAJC6, DNAJC9, DOCK7, DPP10, DPY19L1, DPYS, DSC2, DSC3, DSE, DSTYK, DTL, DTX3L, DYNC1H1, DYNC1I2, DYNC1LI2, DZIP3, EBF2, EBF3, EDEM3, EDIL3, EEF1E1, EEF2K, EFCAB7, EFNB1, EFR3A, EGLN3, EI24, EIF4E, EIF5A2, ELAPOR2, ELAVL1, ELK4, ELMOD2, EMB, EML5, EMSY, ENAM, ENDOD1, ENPEP, ENPP5, ENPP6, ENSA, EOMES, EP400, EPB41, EPB41L4B, EPC2, EPHA3, EPHA5, EPM2AIP1, EPS15, ERAP1, ERBIN, ERLEC1, ERLIN1, ERLIN2, ERMP1, ERRFI1, ESYT2, ETNK1, ETS1, ETS2, EVI5, EXD2, EXOC5, EXPH5, EYA1, F2R, F2RL2, FAM110C, FAM117B, FAM120A, FAM120B, FAM120C, FAM131B, FAM133B, FAM13C, FAM168A, FAM199X, FAM20B, FAM81A, FAM91A1, FAR1, FARP1, FAT2, FAT4, FAXC, FBLN2, FBN2, FBXL2, FBXO11, FBXO32, FBXO38, FBXO43, FBXW4, FBXW7, FCAR, FCHSD2, FEM1C, FERMT2, FGA, FGD6, FGF12, FGF14, FGF7, FGFBP3, FGG, FHIP2A, FILIP1L, FJX1, FKBP14, FKBP1A, FKBP5, FKTN, FLNB, FMR1, FOXA1, FOXN2, FOXN3, FOXO1, FOXO3, FREM1, FRG2, FRG2C, FRK, FSAF1, FSD1L, FUBP1, FUBP3, FXN, FYRD1, FYTTD1, FZD3, FZD4, FZD7, GABPA, GABRB2, GABRB3, GABRG1, GABRP, GADL1, GALNT13, GAN, GAP43, GAR1, GCA, GCFC2, GCN1, GCNT1, GCOM1, GDAP2, GDPD1, GEMIN8, GEN1, GFOD1, GFPT1, GHR, GLS, GM2A, GMNC, GNA13, GNB4, GNG10, GNG4, GNPDA2, GNPNAT1, GOLGA8H, GOLGA8J, GOLGA8K, GOLGA8N, GOLGA8R, GOLM1, GOLT1B, GPC6, GPCPD1, GPD1L, GPD2, GPHRB, GPM6A, GPM6B, GPR18, GPR183, GPR34, GPR88, GREM2, GRIA2, GRIA4, GRID1, GRIK2, GRIN2A, GRIN3A, GRIP1, GRSF1, GSK3B, GSPT1, GSPT2, GTF2A1, GTF2E1, GTPBP10, GUCY1A1, GUF1, GULP1, GXYLT1, GYS2, HACE1, HAPLN1, HAPSTR1, HAUS2, HCFC2, HDAC1, HDAC2, HDAC9, HDX, HEATR5A, HEATR5B, HECA, HECW2, HEXIM1, HEY1, HEYL, HFM1, HHIP, HIF1A, HIPK1, HIPK3, HK2, HMBOX1, HMCN1, HMG20A, HNF4G, HNRNPA0, HNRNPK, HNRNPLL, HNRNPR, HNRNPU, HP1BP3, HRH4, HS2ST1, HS3ST5, HS6ST2, HS6ST3, HSPH1, HTR2C, HTR5A, HYCC2, ID4, IDS, IFI44L, IFIT1, IFRD1, IGDCC4, IGF1, IGF2R, IGSF3, IKBKB, IKZF2, IKZF5, IL17RD, IL1A, IL1RAP, IL22, ILDR2, IMPACT, INO80D, INPP4A, INSYN2A, INTS6, INTS6L, IPCEF1, IPMK, IQGAP1, IQGAP3, ITGA1, ITGAV, ITPR1, ITPRIPL2, ITSN2, JADE3, JAKMIP2, JAM2, JAZF1, JCAD, JPH1, KALRN, KANK2, KANSL1L, KAT6A, KBTBD11, KBTBD8, KCNA1, KCNAB1, KCNC1, KCNH8, KCNJ15, KCNJ3, KCNK1, KCNK10, KCNK13, KCNMA1, KCNQ5, KCNT2, KCTD12, KDM5B, KDM6A, KDM6B, KDM7A, KHDC4, KHDRBS3, KIAA0408, KIAA0825, KIF16B, KIF1B, KIF26A, KIF3A, KIF3B, KITLG, KL, KLF10, KLF11, KLF3, KLF5, KLHL20, KLHL23, KLHL24, KLHL28, KLHL29, KLHL4, KLHL42, KLHL9, KMT2A, KMT2E, KPNA1, KPNA4, KRT40, KRTAP4-8, KRTAP4-9, KRTAP9-3, KY, LACC1, LANCL1, LATS1, LCLAT1, LCOR, LCORL, LCP2, LDLRAD3, LEF1, LETM2, LGALS8, LGR4, LGSN, LHCGR, LHFPL3, LHFPL6, LHX2, LHX8, LIMA1, LIN28A, LIN54, LIN7C, LITAF, LIX1, LMLN, LMO3, LNX2, LOC100996709, LOC102724023, LOX, LPCAT1, LPCAT2, LRATD1, LRP12, LRRC8B, LRRC8C, LRRFIP1, LRRTM3, LSAMP, LSM14A, LTBP1, LTBP2, LUZP2, LYPLA1, LYSMD3, LYVE1, LZTS1, MACO1, MACROD2, MAGEA8, MAML2, MAN1A1, MANEA, MAP1B, MAP2, MAP2K1, MAP3K2, MAP3K20, MAP4K3, MAPK6, MAPK8, MAPKAPK3, MAPRE2, MARK1, MAST4, MBLAC2, MBNL1, MBNL3, MBTPS2, MCC, MCCC2, MCOLN1, MCPH1, MDFIC, MED1, MED14, MEGF9, MEIS2, MEOX2, MEX3B, MFAP3, MFAP3L, MFSD6, MGAT2, MGAT3, MGST3, MIB1, MICAL2, MID1, MIDN, MIER1, MIER3, MINK1, MKX, MLEC, MLLT3, MMAA, MME, MMP16, MMRN1, MOB1B, MOB4, MOG, MON2, MPDZ, MPV17L, MRPL11, MRPL30, MS4A2, MSANTD2, MSANTD3-TMEFF1, MSI2, MSL3, MTCL3, MTF2, MTHFD2, MTMR3, MTMR6, MTMR7, MTTP, MTUS1, MTX3, MXD1, MYCBP, MYEF2, MYO6, MYOZ2, MYT1L, NAA25, NAA30, NAALADL2, NAB1, NAGS, NAMPT, NANP, NAPEPLD, NAPG, NAV2, NBEAL1, NBN, NCAM2, NCBP2, NCOA3, NDFIP1, NDFIP2, NDN, NDUFS1, NECAB1, NECTIN3, NEDD4, NEK7, NEK9, NET1, NETO1, NETO2, NFAT5, NFIB, NFYB, NFYC, NHLRC2, NHS, NIBAN1, NID1, NIPBL, NKRF, NLGN4Y, NLN, NOCT, NOL4L, NONO, NOVA1, NPL, NPR3, NPTN, NR2C1, NR2C2, NR2F2, NR3C1, NR6A1, NRG2, NRIP1, NRK, NRP1, NRXN1, NSD2, NSD3, NT5DC3, NTRK2, NUDT12, NUDT4, NUSAP1, OBI1, ODF2, OLFM3, OLR1, OMA1, OPRM1, OR51E1, ORC4, OSBPL11, OSBPL1A, OSBPL3, OSBPL6, OSBPL8, OSGIN2, OSR2, OTP, OTUD4, OTUD6B, OXA1L, OXCT1, OXR1, OXSR1, PABIR2, PABPC4, PABPC4L, PABPC5, PAFAH1B1, PAFAH1B2, PAG1, PAH, PAIP1, PAK2, PAK4, PAPOLA, PATZ1, PAX6, PBX1, PCDH18, PCDH19, PCDH7, PCDHA9, PCDHAC2, PCDHB16, PCGF6, PCMTD1, PCMTD2, PCNP, PCNX1, PCSK2, PDCL, PDE10A, PDE1C, PDE4D, PDE5A, PDE7A, PDE8A, PDIK1L, PDLIM4, PDS5B, PEAK1, PELI2, PER3, PERP, PEX2, PEX7, PFKFB2, PGAM1, PGAM4, PGAP1, PGGT1B, PGM3, PGPEP1, PHACTR2, PHEX, PHF20, PHF21A, PHF3, PHF6, PHKA1, PHOSPHO2-KLHL23, PHYHIPL, PIAS2, PIGK, PIGN, PIK3C2A, PIK3C2G, PIK3R1, PIKFYVE, PIP4P2, PKD2, PKIA, PKIB, PLAG1, PLCB1, PLCL1, PLCXD1, PLCXD3, PLEKHA1, PLEKHA2, PLEKHA5, PLEKHG1, PLEKHH2, PLEKHM3, PLOD2, PLPPR4, PLS1, PNISR, PNN, POGLUT1, POLR3G, POPDC1, POU3F2, POU3F4, PPA2, PPARGC1B, PPDPFL, PPEF2, PPFIBP1, PPM1A, PPM1B, PPM1K, PPM1L, PPP1R12A, PPP1R17, PPP1R2, PPP1R3A, PPP1R3B, PPP2CB, PPP2R1B, PPP3CA, PPP3CB, PPP6R3, PPTC7, PRAMEF1, PRAMEF13, PRAMEF2, PRDX3, PRELID3B, PREPL, PRIM2, PRKAA1, PRKAA2, PRKAB2, PRKACB, PRKAR2B, PRKCA, PRKCE, PRKDC, PRKG1, PRKG2, PRKN, PRLR, PRP4K, PRPF18, PRPF39, PRPS2, PRRC1, PRRG1, PRTG, PSD3, PSMA1, PSMA8, PSMC2, PSME3, PTAR1, PTGDR, PTGER3, PTGR3, PTGS1, PTH2R, PTPN11, PTPN2, PTPN20, PTPN22, PTPN4, PTPN9, PTPRB, PTPRD, PTPRF, PTPRJ, PTPRO, PTPRS, PTS, PUM1, PURB, PWWP2A, PXDNL, PYGO1, QRSL1, QSER1, R3HDM2, RAB10, RAB18, RAB1A, RAB21, RAB27B, RAB28, RAB2B, RAB39A, RAB39B, RAB4A, RAB8B, RABL3, RAD1, RAD21, RADX, RAG1, RAI14, RALA, RALGPS2, RANBP1, RANBP3L, RAP1A, RAP2B, RAPGEF6, RARA, RASAL2, RASEF, RASGEF1A, RASGRF2, RASSF3, RASSF8, RB1CC1, RBBP8, RBFOX1, RBL1, RBM12, RBM20, RBM22, RBM25, RBM41, RBM48, RBMS1, RBMS3, RBPJ, RBPMS, RC3H1, RCAN3, RCN2, RCOR3, REEP3, REST, RETREG1, RETREG2, RFK, RGS7BP, RHBDD1, RHOA, RHOBTB3, RICTOR, RIF1, RIMOC1, RIMS1, RIMS2, RIPOR2, RLIM, RMND5A, RNF111, RNF128, RNF144A, RNF144B, RNF152, RNF168, RNF169, RNF170, RNF2, RNF217, RNF38, RNGTT, RNLS, RO60, ROBO1, RORA, RP2, RPA4, RPGRIP1L, RPS6KA6, RSAD2, RSBN1L, RSKR, RTCA, RTF1, RTKN2, RUFY2, RUNDC3B, RUNX1T1, RYBP, S1PR1, SACK1B, SAMD4B, SAMD8, SAMSN1, SAMTOR, SASS6, SAXO2, SBNO1, SCAI, SCFD1, SCLT1, SCML2, SCN11A, SCN1A, SCN2A, SCN3A, SCN3B, SCN8A, SCN9A, SCUBE2, SCYL2, SDHC, SEC14L2, SEC22C, SEC23A, SEC24A, SEC62, SECISBP2L, SEH1L, SEL1L, SELENOI, SEMA3A, SEMA3C, SEMA5A, SENP5, SENP7, SEPHS1, SERAC1, SERBP1, SERINC5, SERPINB5, SESN3, SET, SETD7, SF3B1, SFRP1, SFRP2, SGCD, SGCE, SGCG, SGIP1, SGK1, SGMS2, SGO1, SGTB, SH2D4B, SH3BP2, SH3D19, SH3PXD2A, SH3TC2, SHC4, SHE, SHISA2, SHISA9, SHPK, SHROOM2, SHROOM4, SIK3, SIKE1, SIRPA, SIX4, SKIL, SLAIN1, SLAIN2, SLC12A1, SLC16A1, SLC16A7, SLC17A8, SLC19A2, SLC1A2, SLC22A23, SLC25A13, SLC25A16, SLC25A25, SLC26A7, SLC26A9, SLC2A10, SLC2A13, SLC30A10, SLC30A4, SLC30A7, SLC35D4, SLC35E1, SLC35E2B, SLC35F5, SLC35G1, SLC38A9, SLC39A10, SLC41A2, SLC44A1, SLC4A10, SLC4A7, SLC5A1, SLC5A12, SLC6A15, SLC6A8, SLC7A11, SLC7A14, SLC8A1, SLC9C2, SLCO1C1, SLCO3A1, SLIT3, SLMAP, SMAD2, SMARCAD1, SMC5, SMCHD1, SMCO3, SMIM15, SMIM17, SMPX, SMURF2, SNAP29, SNRNP40, SNTG1, SNX10, SNX13, SNX16, SNX18, SNX19, SORT1, SOX21, SOX30, SOX5, SOX6, SP3, SP4, SPART, SPATA18, SPATS2L, SPCS3, SPDYA, SPDYE1, SPDYE3, SPDYE5, SPDYE6, SPIN1, SPIN4, SPOCK1, SPOCK3, SPON1, SPRED2, SPTBN1, SPTY2D1, SRD5A1, SREK1, SRGAP1, SRGAP2, SRGAP3, SRP72, SRSF1, SRSF2, SSB, SSH2, SSPN, SSR1, SSR3, ST8SIA3, ST8SIA6, STAG1, STAG2, STAM, STAU1, STEAP2, STK17B, STK24, STK26, STK32B, STON2, STPG2, STRBP, STRIP2, STXBP1, STXBP5, STYX, SUDS3, SULT1C2, SUPT20H, SUPT3H, SUPT4H1, SUPT7L, SURF4, SYDE2, SYNCRIP, SYNDIG1, SYNM, SYNPO2, SYT1, SYT11, SYT14, TAB3, TAF7L, TAFA2, TANK, TAOK1, TASOR, TASOR2, TBC1D23, TBC1D32, TBCB, TBK1, TC2N, TCEAL1, TCF20, TCF7L2, TCHH, TCP1, TEAD1, TENM1, TENM3, TENT2, TENT4B, TET1, TET2, TET3, TFDP1, TFEC, TFRC, TGFBRAP1, THAP12, THAP2, THAP9, THBS1, THEMIS2, THOC2, THRB, THSD7A, TIA1, TIAM2, TIGAR, TIMM21, TIMP3, TIPRL, TJP1, TLL1, TLNRD1, TLX1, TM2D1, TMC1, TMED10, TMED2, TMED5, TMEFF1, TMEM106B, TMEM135, TMEM144, TMEM182, TMEM200A, TMEM200B, TMEM229A, TMEM237, TMEM242, TMEM245, TMEM33, TMEM45A, TMEM47, TMEM50B, TMEM67, TMEM68, TMEM69, TMEM87A, TMF1, TMOD2, TMPO, TMPRSS11B, TMPRSS15, TMTC1, TMTC2, TMTC3, TMX3, TNFAIP6, TNFRSF11B, TNFRSF19, TNFRSF9, TNFSF13B, TNKS, TNRC6B, TOMM20, TOX, TP53INP1, TRA2B, TRAF3, TRAK1, TRAK2, TRAPPC10, TRAPPC13, TRIM23, TRIM25, TRIM33, TRIM35, TRIM36, TRIM43, TRIM45, TRIM59, TRIM6, TRIM9, TRMT10A, TRMT10C, TRMT9B, TRPC3, TRPM1, TRPS1, TRUB1, TSHZ1, TSHZ2, TSKU, TSPAN2, TTC14, TTK, TTLL7, TUT7, TWSG1, UBA3, UBA6, UBASH3A, UBE2D1, UBE2D2, UBE2J2, UBE2K, UBE2Q2, UBE2QL1, UBE2V1, UBE2W, UBE4A, UBR1, UBR3, UBR5, UBTD2, UGT1A1, UGT1A10, UGT1A3, UGT1A4, UGT1A5, UGT1A6, UGT1A7, UGT1A8, UGT1A9, ULBP1, UNC5C, UNC79, UNC80, UPP2, UPRT, USP15, USP30, USP31, USP44, USP45, USP53, UTP15, UTRN, VAPB, VASH2, VCPIP1, VEGFC, VEZF1, VEZT, VGLL3, VKORC1L1, VMA21, VPS13A, VPS26A, VPS26B, VPS36, VPS37A, VSTM2B, VSX1, VWA2, VWA8, WASF1, WASL, WDR20, WDR26, WDR33, WDR70, WIPF2, WIPI2, WWTR1, XIAP, XK, XPO4, XPR1, XRN1, YAP1, YBX1, YIPF5, YIPF6, YME1L1, YOD1, YTHDC2, YTHDF1, YWHAE, ZBED4, ZBP1, ZBTB1, ZBTB10, ZBTB2, ZBTB20, ZBTB24, ZBTB41, ZBTB44, ZBTB5, ZBTB6, ZBTB7C, ZC2HC1A, ZC3H8, ZC4H2, ZCCHC4, ZCCHC8, ZDBF2, ZDHHC15, ZDHHC17, ZDHHC2, ZDHHC21, ZDHHC23, ZDHHC5, ZEB1, ZEB2, ZFAND6, ZFHX4, ZFP14, ZFX, ZHX1, ZIC3, ZIC4, ZKSCAN8, ZMAT3, ZMPSTE24, ZMYM4, ZNF107, ZNF148, ZNF197, ZNF227, ZNF236, ZNF260, ZNF273, ZNF275, ZNF280D, ZNF3, ZNF319, ZNF326, ZNF365, ZNF367, ZNF385B, ZNF43, ZNF449, ZNF451, ZNF480, ZNF507, ZNF510, ZNF518B, ZNF527, ZNF528, ZNF550, ZNF608, ZNF619, ZNF624, ZNF626, ZNF649, ZNF654, ZNF680, ZNF689, ZNF718, ZNF737, ZNF770, ZNF800, ZNF831, ZNF84, ZNF862, ZPLD1, ZSCAN9, ZSWIM4, ZXDB, ZYG11B
